Gene lists read by software from the paper's tables and supplementary files (Rummagene). Names were converted to human gene symbols, whatever the organism studied; row order is not kept.

Genes (16): ABCA4 ASTN2 BUB1B COL4A4 EFEMP1 EGFR F2 F8 GALC GJB2 MITF NKX2-6 PIEZO2 PNPLA6 SPG7 VWF
Column: 41525_2021_Article_238.nxml--Gene
Caption: pathogenic/likely pathogenic (P/LP) in ClinVar for follow-up (complete list of prioritised variants, Supplementary Table **2**)  Summary of risk variants, variants of uncertain significance and incidental findings identified by whole genome sequencingTRIM32, ASTN2NM_002111.8: c.7731 G > A: p.W2577*. Het, inheritance unknownF815q11-q13 dupF2NKX2-6Chr1q21.1 deletionGALC2.50E−03COL4A4ASTN2EGFRSPG7PNPLA60VWFPIEZO2BUB1BMITFABCA4GJB2EFEMP1

Paper: PMC8445947
